Paper: PMC5609871
Source: Rummagene, which extracts columns of genes from supplementary tables. Genes are given as human symbols even where the study used another organism, and not in the table's order.

Column: main.nxml--Sarcomeric_mutation
Caption: B.2 are logistic regression models presenting markers of hypertrophic cardiomyopathy phenotype and ventricular arrhythmias. **Table B.3**  Frequency of sarcomeric mutations (n=127) in the study cohort (n=187)MYBPC3MYH7MYL2MYL3TINNI3TNNI3TNNT2
Genes (6): MYL3, MYBPC3, TNNI3, MYH7, MYL2, TNNT2
